Paper: PMC10518588
Gene lists read by software from the paper's tables and supplementary files (Rummagene). Names were converted to human gene symbols, whatever the organism studied; row order is not kept.

Column: mmc1.docx-1-Gene_name_for_C57BL_6_mouse
Caption: Supplemental Figures S1–S6 and Tables S1 and S2
Genes (6): LDLR LRP6 LRP10 CD36 LRP1 GAPDH
